Paper: PMC9021453
Gene lists read by software from the paper's tables and supplementary files (Rummagene). Names were converted to human gene symbols, whatever the organism studied; row order is not kept.

Column: Data_Sheet_2.DOCX-0-Genes; fvets-09-846700.nxml--Unnamed_0
Caption: Click here for additional data file
Genes (12): IL6, IRF3, TICAM1, TLR1, TLR10, TLR2, TLR3, TLR4, TLR5, TLR6, TLR7, TLR9
